Paper: PMC13704498
Gene lists read by software from the paper's tables and supplementary files (Rummagene). Names were converted to human gene symbols, whatever the organism studied; row order is not kept.

Column: v1.xml-Table_1-Gene
Genes (7): ATR BLM CP GPC3 MRE11 RPA2 STC1
